Paper: PMC7652540
Gene lists read by software from the paper's tables and supplementary files (Rummagene). Names were converted to human gene symbols, whatever the organism studied; row order is not kept.

Column: can-14-1126.nxml--Gene_s
Caption: reason, genetic investigation of suspected cases should include comprehensive genetic testing using multigene panels. **Table 2**  Clinical syndromes and genes associated with hereditary gastric cancerCDH1SMAD4BMPR1ASTK11MLH1 MSH2 MSH6 PMS2EPCAMTP53APCPTEN
Genes (5): APC, CDH1, PTEN, STK11, TP53
